Source: Rummagene, which extracts columns of genes from supplementary tables. Genes are given as human symbols even where the study used another organism, and not in the table's order.

Genes (9): USO1 TBP MAPT GRM5 GRIA1 PPP2R2D CDK7 PRPF19 MRPS15
Column: fnagi-14-1069606.pdf-5-CCNB1

Paper: PMC9764863
